Paper: PMC7057605
Source: Rummagene, which extracts columns of genes from supplementary tables. Genes are given as human symbols even where the study used another organism, and not in the table's order.

Column: 12885_2020_6689_MOESM1_ESM.docx-0-Proved_targets
Caption: focused on the potential of NPC therapy-related miRNAs as biomarkers for prognosis (Additional file **1**)  Additional file 1
Genes (114): FZD6 KDM3A KLC2 MAPK7 TIAM1 NRAS TIMP2 TET2 AKT3 BMI1 LARP1 KRAS NET1 PPM1K YWHAZ NTRK2 MACC1 ST8SIA4 SMARCE1 PSME4 GRN CCNA2 TRPS1 KIF1B MTHFR CBLB MYC LEF1 DNMT3A ERBB2 CDC42BPA AKT2 FHIT KLK2 IL6R KPNA2 TMEM184B FSCN1 SPIN1 CDC42 HGF TRAF5 VEGFA DAB2 DNMT3B ITGB1 IGFBP3 SIRT1 PPP1CA CDK6 JAG1 PFKFB3 ANGPTL8 PDCD10 LAMC1 BCL2 BSG E2F2 HAS3 TLR2 ABL1 BAG3 IFITM3 BCL2L2 ELK1 EZH2 BDNF LOXL2 CYP2C19 BRD4 ENO1 MMP2 CLDN1 BTG1 SET PLOD2 TET1 GATA6 TP53INP1 MYO6 CAV2 SLC2A1 MYCN NHSL3 SMAD1 MTDH TNFRSF1A VASH2 FOSL2 MDC1 NFKB1 NLRP3 MYBL2 PTGS2 MCL1 STAT3 SACK1F RALBP1 BMF HDAC4 NUAK2 PNPO ROS1 FOXP1 TNFAIP3 S100A11 ULK2 CD44 EIF4EBP1 PIK3CD PTEN MMP7 APC KDM2A
